Paper: PMC5128695
Source: Rummagene, which extracts columns of genes from supplementary tables. Genes are given as human symbols even where the study used another organism, and not in the table's order.

Column: BMRI2016-7546265.nxml--Gene
Genes (5): FGF23 G6PD GCLC GSTM1 NLRP3
